Paper: PMC8082497
Gene lists read by software from the paper's tables and supplementary files (Rummagene). Names were converted to human gene symbols, whatever the organism studied; row order is not kept.

Column: Table_4.XLSX-Sheet1-Unnamed_0
Caption: OA and the normal human cartilage. A full list of DEGs is shown in **Supplementary Table 4**  Click here for additional data file
Genes (1736): MPEG1 HMMR METRN HK2 ARC SMOC2 AQP3 PCNA SPARC SPTSSB PLBD1 CDHR4 CEP55 MYO3A RCBTB2 FNDC1 SRPX BTG1 CDC25A ADGRA2 NT5DC2 FGF1 ICA1 ZNF850 PHC2 NAT2 KHDRBS3 H2AC15 TTLL1 ANOS1 CASZ1 SNX20 PIM3 INMT HBZ RLIM SGCG OSBPL3 SLC68A1 C3orf52 NDNF S1PR3 MICALL2 VWC2 OPTC BIRC5 ARRDC2 RPP40 ARSB SOX3 TXNRD3 SLC38A5 SLC39A3 MAP3K9 ARRDC3 MMD LY6D METRNL VSNL1 PFKFB4 COL25A1 MEST ADGRG1 LILRB5 AKNA TYMP MSX1 GAS1 CDC45 APBB1IP RBM20 NUF2 PRSS23 ADAMTS5 SFMBT2 EIF4EBP3 CD37 KDM6B PROS1 OR1J2 DLGAP1 CLDN5 PDE2A CDK1 SLC16A3 TBL1Y LMNTD2 CALD1 DYNLT4 AURKA ZFP69 SIK1 BCL3 TDRKH MAMDC2 PDLIM4 PCYOX1L KLF9 PTN FZD5 AVPR1A EN1 LNX1 GLB1L3 SPSB4 DDX28 NCF4 CKAP2L AK8 ARVCF ENPP2 TYROBP AOC3 FBLN1 LCTL ZC3H12A P4HA3 TAS2R14 GPRC5A CEP250 C2CD4B PPME1 INSL3 TSKU SNX33 COL6A6 FBN2 KCNJ15 MACIR IER3 SLC36A3 SPAG4 ADAMTS14 RNASE1 SLC2A12 BNIP3L FAP PNOC CIMAP1A TNIP3 CDH2 NT5E BMPR1B IL6R PAXX LIME1 RALGDS SCIMP TSPAN17 GPR158 SYCE2 RNMT TMEM151A IMPG1 AEBP1 GPX7 SYNE3 MAB21L3 ALDH1B1 IL31RA TSLP STPG3 ZKSCAN7 GGTA1 NPTX2 ZNF85 ADAMTSL2 ARHGAP18 ENO4 ACP3 SCML1 PARD3 MKNK2 CHD5 TIPE2 FAABTP CPT1B RARRES1 MLLT3 HSD11B2 TRAPPC1 C3orf80 LRRC17 NFAM1 FOSB CYP26B1 CCNG2 CEP95 SNAPC1 TPPP3 WNT5A IGFBP4 NOD2 COL8A1 CSF1R EGR3 PPP2R2C PRMT2IP TIAM1 SMOX RAB44 C3orf62 NINJ1 ZNF792 TNC PHACTR3 MYEF2 TMED6 PLTP CD80 SLC44A5 CSRNP3 IFRD1 SSC5D MED16 PNPLA7 RAG2 CPNE2 CHST4 RYBP WWP2 DTL SALL4 ZNF367 YEATS2 GAL3ST4 C17orf78 ABTB3 FOXD4 ASPN AOX1 PLK2 SPP1 USP2 PATJ PDK4 EVA1A KIF20A PXT1 JPH1 CIT ARHGDIB CIMIP5 PMS2 FAM20A TBX4 GABARAPL1 HTRA1 C1QTNF1 YPEL2 CORO1A MARCO HSD17B3 GABRA4 AQP1 TRIB1 VPS37B PDK1 CLSPN NELL1 HEG1 TLE3 STMN3 ZBTB10 SSX2IP TREM1 FCGR3A ZNF423 PPP1R15A PPARG FIGNL2 LRRC9 ZNF292 KLHL34 DOCK10 CXXC5 KIF15 PRCD PUS1 RTP4 KCNS3 SOX10 CCND1 VGLL3 CTPS1 DYSF HMGA2 ZBTB39 COL13A1 EPCIP RND1 PTGS2 KIF23 FAXDC2 MSX2 MS4A6A SERPINF1 TSC22D3 COL18A1 COXFA4L3 KCNC1 PLEKHG1 LIF GDE1 KLF4 TFPI2 RCC2 MAP1B DEUP1 TMTC4 IL21R SLC51B KCNK7 TPO PIK3C2G MEOX1 FAM78A ZNF749 SLC16A10 PREX2 EZH2 HCLS1 P2RX6 LYPD6 AOC2 GRIP2 CEBPA ZNF671 SOX11 SMLR1 S100A8 TMEM221 ZNF30 TPX2 ELF3 JMJD6 OTUD1 CYBB BCOR HLA-DRA PCDH12 SMIM3 WDR5B HES1 CDKN2B PARPBP POU2F3 DDIT4 PPP1R14B PRXL2B PPFIA4 TULP3 METTL21A RAB20 PTTG1 THBS2 ADAMTS16 HAGHL ZNF223 MARCKS PAIP2B PTPRC KCNAB1 CNMD GRIN2A KCND3 ADGRL1 CCNF NEXMIF CIMAP1C CIMAP1B GRPEL1 APOBEC3H IGSF8 EFNB3 TAS2R50 NR1D1 CHSY3 SHC3 MLIP PPP4R4 PKP3 AEN SERPINA5 ZSCAN9 GLI3 VAV1 EVI2A LRRN2 SOX9 MKI67 PCDH17 NR4A2 DAGLA CFAP96 PACC1 SLAIN1 GASK1B SLC6A8 PTGES OLFML3 GAP43 VIT ADAM12 SPC25 BIRC7 FEM1C CRABP2 HCK CSRNP1 MAFB ASPHD1 H3C12 ZNF284 POU1F1 RAMP1 GGA2 FSTL1 TUBB3 DKK3 DMBT1 GAB1 COL7A1 XXYLT1 SMTN CDK5 B3GNT8 ENOX1 EFEMP1 ADO DIRAS3 HBB CD28 RUNDC3A REEP6 PIM2 PITPNM3 CCNH GRM3 BICDL2 HSPA8 SPSB2 LARGE2 GGN TAFA4 EID2B DNAJC22 ABCA12 NQO1 ECM2 SH3RF2 ICMT FAM216B CLEC7A FAM171A1 S100A4 C6orf163 MSC RUNDC3B ZMAT3 KDM3A IL10 CTSC CD55 GARIN4 IL27RA TRIM31 TMOD4 IFNE KLF5 TRAK1 HOXC5 SH3BP5 PRKX STAB2 TMBIM1 SUCNR1 PPIC AVIL CDKN3 SLITRK6 WNT3A GPR88 CDH10 MMP9 IFI30 IL11 RRM2 SKA1 F2RL3 GRIK3 FBXO32 FGF9 LCP2 ICAM1 NHSL3 DNAJB9 C1QTNF2 FAM111B LMTK1 PARS2 BCL7A ZBTB16 FZD8 MELK TBC1D2B FSD2 SSTR5 FUT4 CENPN CCN4 HOMER2 CYTL1 C12orf60 IGFLR1 DAPK2 NTNG2 NALCN HUNK ARHGAP28 A4GNT TGIF1 C10orf105 TMEM190 RPIA VANGL1 CMTR2 ABCC3 YTHDC1 UPP1 KYNU TPST2 S100A3 MEX3B SDC4 ANK3 HRCT1 ASIC4 SASH1 PLD1 PODNL1 TM4SF1 CPLANE2 C12orf75 CTSK DLGAP2 GPR153 MGAT3 SLC35B4 IER5 ARPC5 FOXO3 PBK KRT7 ENPP6 DCLK1 NREP DCXR CHI3L2 PDLIM1 GPT2 CENPK CARD6 TYRO3 CLK3 SLC12A5 GJA3 SLC36A1 ERRFI1 RRH MNMIP1 POSTN E2F2 ITGB2 GAS2L1 PTGER3 SLC16A6 PIGA TSACC TBXA2R ABTB1 OSER1 SPEN TOB1 LTBP1 FGFR4 IGF2 GMFG PRADC1 ING1 COL1A1 PDE3A CATIP FAM169A EHD1 CCDC28A ABCB1 PATL1 EML1 CCDC150 SEZ6L2 ZHX2 EGLN3 GRIK1 JUND SULF1 KCNN4 KLF15 LDHAL6A EXO1 ACSM4 RAG1 UBE2C VLDLR DHH ACKR3 HDHD5 PEDS1 ANKRD50 ABHD6 CSN1S1 CDKN1B BICD2 ITPRIP CHST13 STEAP1 ADAMTS2 CCNA2 LIPA ELL PHLDB3 CYB5A JUN FOSL2 KIF4A GDF15 CLDN7 EMC9 VCAM1 CD163 ADTRP APOD SLC43A2 PAQR5 COL2A1 FBXO31 THEMIS2 OPRK1 EIF4A3 ANKDD1B SYNE2 GPR161 DHRS13 MAJIN DKK1 SLCO2B1 GNA15 RAC2 CTU1 SH2B2 GPR176 NUDT6 EPDR1 FOXN3 SHANK1 FMNL1 BCR THY1 EIF4E2 ZFAND5 PELO MYOG VAT1L NME1 TRAM1L1 RTN1 LPAR4 RRAGD FGD5 FAT2 SYCP2L PDE3B ADAMTSL5 XAB2 ANGPTL7 RASSF1 CLIC3 DCDC2 RELT LAMC3 NCK1 TSLIG3A FN1 ARSI SPRING1 ITGAM ECE2 FDXACB1 ALDH1A2 RCAN1 NCF2 ACSS1 RSPO2 PTK6 MTTP NGF GPC4 RASD1 ESR2 TMEM184A GINS1 TNFAIP6 KLF17 CCNB1IP1 VASH2 KIF26A CRIP1 CTSO SLC35G5 TMEM176B ZWINT MYL10 HECW2 KIF5C TAF9B EFNA3 SPRED3 CEBPB SAMD3 SLC15A2 PDGFC AQP10 RNF157 CYP4Z1 CD84 SLC6A16 ANO8 CCN1 KLF2 C9 L3MBTL4 TENM3 SAP30 NKAIN4 NEFH EPS8 ABHD4 ACSBG2 DLK2 EXTL2 EEPD1 HBA1 PPFIA3 ST6GALNAC5 MMP2 GPRC5C HOXA11 FAIM2 CELF2 ASNS FLRT2 GRM6 TREM2 ZNF791 SLC23A3 SLC25A20 VEGFC ANKRD65 CXCL14 PDXP PTPRU BEND5 ACADL TMEM158 SLC7A5 PON2 TINAGL1 OXNAD1 RPS27 MGAT4B PLAAT3 CISH CD300C ALX4 PAQR4 SOX13 TMEM119 MYO7A HIP1R FNBP1 CD79B HPN BAG3 FAM186A PENK TMEM132E DUSP1 HEY2 PCDHGA1 ADSS1 CSNK1D CBX8 PWWP3B SPMIP3 ATF3 MESP2 RARA GTF3C6 AMTN MIMS1 CYP19A1 HBD CCNL1 TMEM8B FNDC10 MIDEAS FAM13A GPRASP2 HLA-F DNAJC12 TRAF3IP3 RTL3 CCKAR UCP3 NLN C11orf87 SORL1 LYPLA1 ASS1 CLEC5A G0S2 EYA4 GADD45A SCN4A ASTN2 H1-4 TUBB1 NIP7 SLC16A9 PLEK2 LEF1 CMTM3 GPRIN3 OTOF TUBB4B CLEC3B TNFRSF10D MICAL2 CCNJ CDYL2 LRCH2 SKA2 TIPARP PER2 COL9A1 NID2 SIK2 RGS21 KIF18B AURKB SPTLC3 ADGRG7 TFCP2L1 SPAG6 REEP4 RPS6KA5 CYTIP SPRY4 MYBL2 SBDS RGS6 OGN SKA3 TBX5 CENPF RGS19 ZBTB21 ABCA1 VSTM5 ERMN DPT RAB23 ZFP3 ANPEP NECAB3 TICAM1 TNFSF15 ULK1 KCTD21 MXI1 SERTAD4 PPP1R3E SCD5 ST18 HYAL2 HLA-DMB IL20RA PPP1R27 RYR3 HBA2 OGA TSPAN15 BASP1 SLC9C1 GPR146 ARHGEF2 HLA-DRB1 UROC1 ASTL SLC5A10 PANK1 XKR8 AKAP12 DUSP8 VSIG4 DIO2 ZNF703 SLC37A2 SERPINA11 F7 GABRB2 YPEL4 SKAP2 GPM6B ADCY7 HAVCR1 C4BPA JUNB CCNI2 DEPDC1B ZNF200 LHFPL2 RPS6KA4 PROSER2 LRRC8E DOK3 ZSCAN16 PLCB2 RS1 C14orf119 ACOX2 P2RY6 GLRX5 CPSF4L CACNA1A TMEM107 LONRF3 KCNK17 ERN2 DNMT3B IGFBP3 ECM1 TSPYL2 LRATD2 MPZL3 UCMA GOLM1 MAFF PLIN5 ZNF185 TOP2A ARHGAP44 DSEL KLRB1 FOS KRABD3 TBXAS1 C1R SREBF1 BAALC RGS4 GPR171 MAGEE2 RHOU GPX8 MVB12B GJB2 IFNA5 C1orf226 ZNF395 PEAK3 NRP2 PIM1 CHN1 SYT11 SERPINA10 PLAU ARL4C TXNIP IFT122 NCKAP1L AKR1C2 IFNA1 ABHD17C PPP1R3C PIANP DACH1 PHF3 MPP3 ZSWIM3 TMSB4X TACSTD2 CYP2W1 FOXP2 IRF2BP2 STXBP6 DOP1B ZNF81 CAPN12 TUFT1 TCF7 GALNT7 MATN3 SLC46A3 BTG2 ZKSCAN4 MAB21L2 PLXNA4 FAM43A TUBA1B HYDIN PRAME DNAH5 MMP19 BNC1 RBM24 CDK2AP1 RASSF7 CYP2C8 GPRASP1 PTPN22 STK32B GARRE1 RP2 BMP1 RLF NR4A3 HTRA3 NPFF PRDX1 GGH TGM2 C1QC SGSM1 REP15 GNG2 SHMT2 PLXDC1 MACC1 PCLAF NOTCH3 FPR3 RHOBTB3 AUNIP PRKD2 ALPL MYZAP OPRL1 SIAH2 SLC2A4 R3HDML TMEM132B LIPC PPP1R14C SMIM9 CYP4F22 P3H4 IGFL2 SAMD9 ERN1 AVPI1 PPM1J ZNG1F PEG10 MAPK15 HSBP1 DDX25 SULT1C4 COL6A1 EEF2KMT ZNF474 GM2A SKP2 DHDH B3GALT6 TLL1 TNIP1 GPR68 RGS16 SLC3A2 SPOCK1 NUSAP1 ABCA13 TRPV2 IER2 ARID5B GPRC5B PGAP6 POLQ CSMD2 ALDH1L1 ADM PLEKHS1 GYS1 BMAL1 KPNA2 KIAA1549L LURAP1 KLF11 TMEM59L MARS2 DBNDD1 PKDCC KBTBD11 NXT1 SAMD14 SACK1H ITPA H3-3B ERI2 PFKFB3 LRRC8B CCL4 FGL2 SYT8 PTP4A3 DRC5 EVI5L HPGDS SLC47A1 FIBIN HOXD1 PNP S1PR4 MAP1A PCSK6 STMP1 PIK3AP1 CAPS CFI NEURL2 GLB1 ITGB8 GAS2L3 SESN2 NRP1 PRH2 IRF1 MYO15B SLC25A28 AGPS GPR156 ANLN TFDP1 MYL11 ZNF169 IQCN LOXL1 TNFRSF9 TRIB3 CRY2 F5 MOGAT1 JCAD ATP8A1 CD163L1 NRARP SMIM13 COL15A1 SLCO2A1 SPRY1 ERICH4 LDHD RFX8 MTFP1 IRF2BPL CLP1 ZNF516 TMOD1 HMGB3 NFKBIE PPARGC1B NCOR2 CYP4F11 GLRB PRDM16 FUCA1 NAT1 CIART PCDH18 MXRA5 MPZL2 HILPDA SGCD SEMA3C CCDC180 PLEKHG2 LBX2 ARHGAP11A GTF2E1 GCH1 LINGO4 ANKRD30BL TLE2 H1-10 SELP CTHRC1 PGF RXFP4 STAC2 KIF5A CCDC112 JAK3 ATP8B3 ETS2 BPGM UBC GADD45B RAB38 BEX2 GALR2 COL6A3 GRIN2D SFRP4 SERPINE2 NOVA1 MYC TMEM14A H1-2 LYZ RIPK3 SLC34A3 BHLHE41 CHAC1 CXCR3 DPY19L2 GPER1 TSPAN12 OR13D1 PLIN2 ABLIM3 TM4SF20 LDHC LEPROTL1 SH3KBP1 RNF144B ADGRD1 ABCG5 ZNF681 MATK TTK ZNF93 SH3TC1 LAMB3 FAM162A FBLN5 TGFBI ORAI3 C17orf100 ANTXR1 SH3TC2 NAV3 DEPDC1 RELA KDM7A CCR1 RORC E2F8 CAPZB CRTAC1 SACK1G PLXNA1 CCDC80 FST GDNF SLC38A7 EGR1 TUBA3D CENPE COL1A2 CXXC4 H3C7 RAB31 SPDYE6 CLEC11A PCK1 TMEM150C CRYGS CYP1A1 ST3GAL5 DDTL CCN2 TCAF2 LSAMP SLC2A3 NOTCH4 TUSC2 TMC3 CIMIP2A KCNH2 KBTBD12 CEBPG FZD1 WEE1 MMP23B CDK6 ADCYAP1R1 MAFK FNDC5 PPP1R15B TBC1D9 PARM1 FBXO45 USP31 PRR11 CITED2 CTNND2 ANGPTL1 GNG11 SNX10 HMGB2 FOXD2 RAMP3 MATN1 PKMYT1 OSTC STC1 ZKSCAN1 FUT5 BHLHE40 SCNN1A POU2F2 IFIT1 PFKFB1 EHD3 SLC24A3 COL5A1 ANKRD37 BUB1 SAMD13 BMAL2 CCDC54 MMP13 SOWAHA NXT2 NACC1 TP53TG3D NYAP1 NEIL3 H2AC21 SBSPON VEPH1 SLC25A29 MLXIP PARP15 BFSP1 LGI2 DYRK3 APOF MPP2 ELL2 LINS1 THSD4 ZFP36 STAB1 ASPM AGTR2 CDC42EP4 FHDC1 TMEM182 PROZ BNIP3 LILRB2 OSR2 GRIK5 ITPRID1 ARID5A ARPC1B INHA C9orf72 LINGO3 SPA17 N4BP2L1 ZMIZ1 PIEZO2 KCNJ9 TRPM8 ISM2 ANGPTL2 DDIT3 VWA2 ST6GAL2 JMY GUCY2C HMGCR ATP8B4 TNN NRK MMP28 RNF39 NETO2 THBS3 RAPSN NPAS2 S1PR2 PCDH1 PLEKHA2 HJURP PLPPR3 CYP8B1 LZTS2 TAMALIN TMEM74B AP1S3 CCL3 IGSF10 OLFM2 FHIP1A ANO1 CMTM1 DOLK MYB USP36 CERK USH1C CPZ KCNJ2 CDC20 H2AC20 ANKZF1 CD70 NCAM1 POLR1G OGFR LILRB4 ELN APLN CBLN4 NPR3 TMC7 SYNGR3 STX11 MXD1 RTN4RL1 FAM133A SDSL PXYLP1 GEN1 PDLIM7 PRKRIP1 MON1A KLF10 BRS3 ODAM ARHGEF37 DNER GINS3 IRS2 FAT3 ARHGAP9 PABPC4L CHST6 PER1 FAM163A NAGPA PDE8B SELL GBP2 PHF21A DUSP2 CYTH4 PCSK9 BTG3 UCHL1 OAS1 ZNF492 RIOK3 GALNT1 TNNI2 ANGPTL4 INSC ENO2 SLC38A3 CDH11 TNR PRSS27 PNMA8A IGFBP1 FRMD7 UBTD1 ALDH2 CMA1 COL10A1 MT1G SPATA31F1 FOXI2 CHPF2 CCNE1 NFIL3 CA12 HAPLN1 FOXC2 ADIG HERPUD1 USPL1 GRIA2 DRC1 VEGFA MSR1 FLG2 IL17REL LRP1B NCEH1 GPM6A PNRC1 KBTBD6 TPBGL MYO1H NRROS ADAMTS7 VENTX SLC2A1 NFE2 TMEM196 MYOM3 PLK3 AFAP1L1 GFRA2 FGF14 CAMK2A RGS17 SCN8A THRA RASSF5 FRMPD4 LRRC66 OR51M1 ARHGEF38 NECTIN4 LRRC15 MIDN MYO15A ZNF442 TNFSF11 NNAT HEATR9 TBX3 HSPA4L ABRACL PAK3 CAP2 SHC4 MTCL1 TLN2 F13A1 TMEM177 LYG1 LUM FAM222A CAMK2N1 NDRG1 KLLN MME TACR2 BUB1B FOSL1 ZNF331 MOAP1 PLK4 STON1-GTF2A1L SLA TPRG1 RHOB KCNK5 MYOC RYR2 IPO13 CENPW OLFML2B NUDT1 SACK1D WNT7B ARHGAP10 TF ISM1 FABP2 PLD4 RORA SPAG17 NR3C2 SMOC1 INKA1 PSRC1 JUP SBSN COL3A1 GPC5 ADCY2 IRF4 GPX3 BCKDHA SCG3 KMO CD276 CDKN1A FZD10 SRGN EFNA1 ENC1 COL5A2 CST2 APOBEC3B SHCBP1 SCRG1 DOCK2 PCP4L1 KLHL4 ATOH8 SEMA5A PRKAG2 ATP6V1B1 TRHR CHST2 ZNF547 KCNJ6 UCP2 HGH1 EDA2R LRP5 PLK1 MEX3D TSPAN11 DENND3 TCF24 REEP1 PLD6 RAB27B FADD FOXD4L1 C12orf57 C1QA ABCC10 H1-3 SNX25 LRRC8C ADCY1 TAS1R1 LRIT3 ROR1 ECT2 SH3GL3 SYNDIG1 KNL1 PITX1 VWA5B2 ERICH1 POGLUT2 SERTAD1 TWIST1 CTH OTUB2 REM2 DHRS3 ALDH3A2 HERC5 NFKB2 MMP11 NCAM2 TRIM61 MEIS3 VPS37D TSPAN2 MYLIP C16orf54 GAB2 STC2 UHRF1 FOXJ1 SHISAL1 SYT13 TDO2 DUSP15 ABLIM1 RNF24 HOXA13 GPR3 ITPKC CFAP45 SHISA7 ATRNL1 GSE1 SGK1 LAYN MNDA SHISA9 UPK3B ZGLP1 PIF1 AADACL2 C2 DIAPH3 CTIF SAMD12 C1QB KIF4B SOCS3 VIPR1 TNFRSF1B PCOLCE CNTN3 RAET1E NR4A1 C1orf53 TIMP3 C1QL1 CRLF1 FOXJ2 KIT ADCK1 DEPP1 STRA6 NCAPG ALOX5AP ALOX5 DIRAS1 TRPA1 SMCO2 BCL6 DLL3 RASSF4 FADS2 PALD1 TUBA8 TTC21A DPP4 TTC9

Column: fgene-12-618803.nxml--Unnamed_0
Caption: which some were hypermethylated and others hypomethylated. The remaining seventeen TFs are shown in **Table 3**  DETFs harboring DMS in knee articular cartilage from normal and OA patientsSOX11ATOH8MSX2PITX1RARAPRDM16ELF3FOXD2TBX4LEF1PPARGRFX8TBX5ARID5BMLXIPNFIL3BCL6
Genes (5): SOX11 RARA FOXD2 GAPDH ELF3

Column: fgene-12-618803.nxml--TFs
Genes (17): ARID5B ATOH8 TBX4 FOXD2 PPARG RARA MLXIP PRDM16 ELF3 PITX1 MSX2 RFX8 TBX5 LEF1 SOX11 BCL6 NFIL3

Column: Table_1.XLSX-Sheet1-NumericVariable_gene
Caption: between preserved and affected cartilage. A complete list of the DMS is shown in **Supplementary Table 1**  Click here for additional data file
Genes (952): PIEZO1 FBXW4 UBAC2 BBS9 SCARF2 ITGB5 ARHGAP22 HDAC9 RASAL2 JARID2 TLE4 MPRIP KATNAL2 PALLD BCAT1 ADORA3 RAP1GDS1 GDF10 ATOH8 WWTR1 CELSR1 BEND6 ZNHIT6 ADAMTSL1 PAX1 DOCK9 WDR25 GRAP2 ZNF19 FN1 EVC CLCN1 PIK3CD CUBN UNC80 TAGLN3 ADGRG7 FOXF1 GPATCH8 SAP30BP DLEU7 RB1CC1 ASAP2 NAV3 STK39 DHRS3 COG2 SLC49A3 MAGI2 P4HA2 RASA3 LHFPL2 CAPN2 MAD1L1 IFFO2 MAP3K4 CREB5 PDE7B LGALSL FAF1 RGS7 LMO2 C6orf120 TPO METAP1D ACTN2 FTO MLXIP PPP1R18 LRRC2 SPTB ZBTB20 ITPKB SIPA1L1 CLIP1 SNX8 NRCAM CD44 RGS17 PPP2R5A PIK3CG THSD7B SCT KLHL30 TMEM132D FUT9 SYNJ2 NEMP2 COL13A1 CASR TGFB2 VSTM4 BCL9 FAM24B PCLO MACROH2A1 FRS2 SVIL CENPM ZNRF3 TREM1 PLEKHA1 AHCYL1 LMO7 FGFR2 TNRC6A CLEC4E SOX11 ROBO4 SLC2A1 FAM20C TRAPPC12 HBB PAPSS2 BCL6 DAGLA UMODL1 COL11A2 MCF2L2 ZBP1 CNTNAP2 CCDC175 MAP2 BICC1 GLRX BACH2 SETBP1 IRX1 TNFRSF9 RNF44 CRTC1 MTRR FNDC1 PPARG GPSM1 CCRL2 MICAL2 RPTOR KMO LGMN MTHFD1L PFKFB3 HECW1 JOSD1 HOXB2 RARA TC2N ITGBL1 VOPP1 GRXCR2 RFTN2 PIEZO2 AHNAK2 AGBL1 NFASC MMP13 ARHGEF3 ZNF507 PSMG3 RAB1A EFR3B NAA25 KIF26B SIK3 RAD51B ADGRV1 ANGPT2 ATF6 TBX5 ANKS6 CLNK LTBP1 FREM2 IRF2 IFFO1 LDLRAD2 BTBD9 SLC18A1 KCNQ5 ITGB7 MYT1L SAMD12 DUSP5 ELK3 RIPK2 NT5E APPL1 POLR1A SMG6 HOXB3 FKBP5 PIP5KL1 DIP2C PLEKHM3 DIPK1A PSMD1 SH3BP2 LIMD1 GLI2 FAS LAMC1 BABAM2 ANXA11 SFXN5 SNX24 NCOR2 CTNND2 DDA1 SBSPON GC ATP11A FERMT1 BTBD7 CAMTA1 TMEM50A ELFN1 EBF3 SYNE2 PMEPA1 POLA2 FOXK1 COL28A1 LMAN1 GFOD1 LARP6 NDUFS8 NFIX MYLK CHD7 SYT12 GPATCH2 SATB2 C1orf94 RUNX2 RFX8 DLEC1 GAPT RMDN2 ARID5B RARRES1 SBF2 SUSD4 CD59 SKIDA1 GRID2 DST CPED1 GET1 STIMATE ZFHX4 PCSK2 MACROD1 SH3PXD2A SLC1A2 TIPARP STAU2 PEX14 SH3RF2 MECOM TULP4 HRH1 LRP8 FGFR1 TOLLIP KRTAP4-8 LRP5 TANGO6 DGKH ARHGAP9 LRRC28 TLE3 ATP1A1 PLEKHS1 FGGY CAMK2G STX1A ABCC2 TLN1 IRX2 KCTD5 MCPH1 UBTD1 GABBR1 SALL1 TMIGD1 CSGALNACT2 STIM1 GPR158 PON2 NLRC4 WWOX LGR6 SCARA3 UCKL1 COL12A1 DEDD2 TRHR SLC67A2 HOATZ TNN SYTL3 PRKD1 FIBCD1 PLEKHA2 TBCD IRS2 AFAP1L2 GRIP1 IFI44L KCNK2 ASPH UST ADM APBB1IP KCNMA1 ROR1 CSGALNACT1 RRBP1 DKK3 DISC1 GRIN2A PITX1 TRAF3 PDZRN3 FLNB CACNA1C NDRG2 AKAP7 SMYD3 COL8A1 SERGEF IGF1R PXDN LPA LRIG1 CDCP1 HOMER2 HES5 PSMB7 CMIP THBS1 ADPRS TBC1D1 RARB CRTAM MBP LRP11 SPRY2 FGF1 SORBS1 CREB3L1 SHROOM3 ZNF335 GRIK4 BPGM MTOR GRAMD2B GPR155 ULK4 LDLRAD3 DENND3 IRAG1 HTRA1 LARP1 AP2A2 WDR70 PFKP NFIL3 KIFC3 FNDC7 SLC5A10 ZHX1 NTM NGFR PTPN11 BRDT MAPK14 FUT4 PIK3IP1 PEAK1 TK2 PKD1L1 TPD52L1 ARMH4 SACK1A HPCAL1 VAC14 FAM13A ANK1 LHX2 HIVEP3 CFD ENOX1 PHGDH CD109 DAPK2 TBXAS1 FARP1 C8orf34 HIP1R SPRED2 SHISA9 ATXN1 ENKUR MINPP1 IQCN CPVL TRAFD1 KIAA1549 NXPH2 P3H2 SPART RPS6KA2 RAB3IL1 FOXD2 PRKAR1B STOX2 MAP2K2 PCED1B DSE PPP1R12B CLASP1 SWAP70 PEG3 SDE2 COL4A2 MRPS23 IPO9 GAPVD1 DENND2B GPR171 GJB2 PPP2R3A CDC42EP3 RNF115 DAG1 CEP162 TPST1 ATP10B VPS13B OGFRL1 PLAT FURIN PGAM1 BIRC6 PHLDA2 ECE1 AGAP1 COLGALT2 EPN2 RELL1 SIX1 TPH2 ATP8B4 CCDC50 PTPN14 NHEJ1 FLVCR2 RGS7BP CCDC12 PRSS27 RAPGEF1 MAGI1 GPC6 UCN2 COL27A1 ITPRIPL2 BFSP1 ATG12 NTNG1 AP3S2 IQSEC1 MFHAS1 CDK6 B4GALT1 SLC23A2 MLEC CTBP1 ZFAND2A TNFRSF8 GRM5 CCR7 ZEB2 IGDCC4 TBX15 CARS1 PCID2 YOD1 PRKCA CXCR5 LRMDA RSBN1 TRIM29 SUCLG1 ADGRB3 ZNF133 EPHB2 MITF ZCCHC24 HDAC4 PLXDC2 SLC30A8 PRKCE FAAP20 STAT3 ASTN2 GFRA2 VPS13D ARID1B TMEM156 ELAPOR1 ARPP21 XYLT1 NPR3 GRHPR LRFN2 VASN HTR1D HSD17B11 TMEM45B NRP2 ARHGAP15 NCOA4 NF1 STXBP6 ITPRIP SDK2 TCOF1 FITM2 MT2A SYN3 RBPJ BCAS3 CDH23 MRPL38 CPEB1 AP3B1 TRPC4AP PLPP3 MAML1 LPCAT1 COA1 DAAM2 ANAPC10 PC LOXL3 FBXW8 DNAI2 FBXL18 SMC4 PDGFC USP3 PRDM1 TMEM82 RAB3B SLC25A21 BMP6 EPX USH2A PRDM16 RCBTB1 ZNF469 SOBP VWA3B GALNT18 NFATC1 DPYSL2 ST6GALNAC3 ABCC4 KRT80 GPR88 PTPN4 INTS7 DUSP1 C12orf42 SPINT2 MED1 GFPT2 TACC2 ZBED8 ALX4 MAPRE1 CFAP20DC BMPR1B ZNF592 SPRTN RTN4 NOSTRIN REEP4 PAFAH2 CAPZB ABHD6 TNXB MEIS2 UXS1 SULT6B1 SUPT3H VPS52 ADAMTS6 TMEM59 SMAD3 SNTB1 SLC43A3 C1orf198 ADTRP TMEM63A LDLRAD4 MAPK8 ATP1A2 MAML2 LRRK1 DLC1 AMHR2 UBE2G1 CFB WIPF1 TRAPPC9 TBX3 VGLL4 MAML3 DYNC1I1 AKAP13 DYSF TBC1D23 HIVEP2 SLC6A6 FAM53B POMT2 PRKCH EIF4E3 WFDC3 MARK2 C3orf52 CYB5R1 PPM1B MEDAG KCTD16 RNF186 RFX2 DLGAP1 CRACDL STON2 JAKMIP1 TRIM26 LPXN IDO1 AP1M1 DLGAP4 IKZF1 PITPNC1 ADGRA2 ZNF438 MED12L ANKH NLRX1 LGSN UPK1B PDE4B FBRSL1 ARL14 CHCHD6 STAG1 IL36R FLG GRK5 HRH2 ARFGEF3 VAMP3 MYO10 CYP3A43 CYP4F3 FOXP1 PRDM5 MCTP1 FGFR3 GADD45B TFEC ANXA5 CD96 SH3PXD2B RPH3AL IGFBP7 FAT1 P2RY6 PCNX2 RNF157 FCRLB CCDC150 SDC3 TBX4 PREPL EPHA4 ITGA1 TNKS ARG2 DCBLD2 AFF3 SNX29 BPI ELOVL5 BMP1 RERE CD58 ITGB3 MBNL1 CDH13 B3GAT2 ZRANB3 BICRAL KLHL29 FYN GALNT7 GLIS3 PAX8 SGK1 RNF121 CLEC2B SNTG2 ADAMTS5 OPA1 CYP26B1 PELI2 FMNL2 VPREB1 UBE2L3 LYNX1 TLE1 HHAT PITPNM2 ANKRD10 RORA SOCS7 CDC42EP4 PGBD5 NCKAP5 SPATA46 ELF3 TGFBR2 NLK AVIL PARP8 CPNE5 LEF1 MS4A8 APBB2 AK8 MCC FNDC3A SYN2 TBX2 MPPE1 RBFOX1 NDST1 GLIS1 HMGA2 PCOLCE2 ANO1 GALNT10 DOCK1 BCL2L11 LCE3D CLEC1A GTF3C1 PLEC PAPPA2 HMGA1 KCNS3 GDPD4 TRAPPC3L SPTLC3 SMU1 SUCO SDK1 SPN CTNNA2 HECA EHMT1 TRPV4 GIPR COL25A1 CCDC80 SCOC TBKBP1 TNS1 CAPN15 ANKRD28 EXOC2 EPB41L1 TOM1L2 SP1 GTF2E2 RBMS3 FCER1G BARX2 ACACA AMBRA1 RBP1 UCK1 IDO2 TTPAL KCMF1 FMO1 CHD5 PTPRQ DAAM1 AUTS2 KCNK3 ENTPD6 PTPRN2 BOC TTC7B TRIM41 ZFHX3 DGKI LRRFIP2 ERG ZNF445 STK38L S100B PARD3 ZNF365 SSU72 ABLIM2 HOXB1 CD55 SPARC RGS3 BANF2 PIK3CA CLEC4D TRPM8 CSNK1G1 STK35 ADAM19 APLP2 RALA ZNF175 RAI14 C1orf21 ZFAT TGFBI ZNF385B UBASH3B TTF2 WWC1 AJAP1 TMEM132C LUM DNAH12 BGLAP MTSS1 NRXN2 ST3GAL1 CNST PRDM15 NEIL2 PPFIA1 VIM ST14 MAB21L3 NUDCD3 MIGA1 C3AR1 PGLYRP1 PREX2 SUMF1 TMIE RFFL CNOT8 NAV2 SYNPO2 HMCN1 MKLN1 TTC39A MSX2 CLIC5 UAP1L1 SORBS2 GEM STK40 THSD4 PRICKLE1 LANCL2 PIWIL2 SEMA3A NTAN1 ACSM3 FCSK FNIP2 TSHZ2 CMSS1 ACYP1 IL31RA GRID1 TRERF1 VMP1 SCHIP1 EBF2 ZDHHC14 CFAP61 ADAM12 ATP9A GTF2H3 RASSF5 CUL3 DPT GRHL1 IBSP AZU1 METRNL AK9 CLEC16A TNS3 TFAP2A DCLK1 SMOC2 TPPP2 GMDS PKNOX2 SMG9 SLC25A12 CD28 ELF1 SH3BP4 DLX5 C10orf90 STK24 SPATS2L MOB3B KCNQ1 RUNX1 IL16 VAV3 TSEN2 ADAP1 TAF1B SLC71A1 ITPR1 SPP1 EYA4 TBC1D4 LCLAT1 PDLIM4 LPP TENM4 ABCC3 CYSTM1 SAMD4A ZC3H12A CASP7 ZNRF2 LRRFIP1
